Paper: PMC10169359 (part 1 of 2)
Gene lists read by software from the paper's tables and supplementary files (Rummagene). Names were converted to human gene symbols, whatever the organism studied; row order is not kept.

Column: 13058_2023_1653_MOESM1_ESM.xlsx-Table_S7-Table_S7_Somatic_driver_gene_mutation_frequencies_in_primary_and_metastatic_breast_cancer_genomes
Caption: CHEK2 c.**1**  Additional file 1: Table S1. Characteristics of breast cancers from CHEK2 c.1100delC mutation carriers. Table S2. Number of variants, TMB, ID ratio, TP53 status, WGD, chromothripsis and percentage relative contribution of SBS, DSB, ID and SV signatures for primary and metastatic breast cancer genomes. Table S3. Relative contribution of major single base substitution signatures in primary and metastatic breast cancer genomes. Table S4. Relative contribution of major doublet base substitution signatures in primary and metastatic breast cancer genomes. Table S5. Relative contribution of major small indel signatures in primary and metastatic breast cancer genomes. Table S6. Relative contribution of 6 known structural variant signatures in CHEK2 versus HRD, ER− and ER+ primary breast cancer genomes. Table S7 Somatic driver gene mutation frequencies in primary and metastatic breast cancer genomes. Table S9. Genes differentially expressed between TP53 mutant and wild-type pBCs. Table S10. Clinicopathological variables of 760 ER+ lymph node negative treatment-naive breast cancer patients. Table S11. Clinicopathological variables of 323 hormone-naïve ER+ breast cancer patients treated with first-line tamoxifen for recurrent disease. Table S12. Univariable and multivariable Cox regression analysis of disease-free survival in 760 ER+ lymph node negative treatment-naive breast cancer patients. Table S13. Univariable and multivariable logistic regression analysis of overall response in 323 hormone-naïve ER+ breast cancer patients treated with first-line tamoxifen for recurrent disease. Table S14 Endocrine therapy resistance gene mutation frequencies in metastatic breast cancer genomes. Table S15. Sizes of structural variant types in primary and metastatic breast cancer genomes
Genes (93): ASXL1, FOXA1, GATA3, TET2, AXIN1, CDKN2A, CDKN1B, SETD2, ARID1A, SF3B1, NOTCH1, FBXW7, USP9X, CCND3, ESR1, MYC, PHF6, APC, TP53, PALB2, SPEN, NF1, EGFR, NCOR1, ZNF217, CBLB, BUB1B, STAG2, MED23, SMARCA4, SMAD4, NRAS, PDGFRA, CUX1, ATR, IGF1R, PRDM1, KDM6A, MSH2, PIK3CA, FGFR1, RB1, GNAS, STK11, CDKN2B, RUNX1, BRCA1, ATM, ERBB2, CBFB, BRCA2, MDM2, CDH1, XBP1, ATRX, MAP3K1, HRAS, CCNE1, ZFP36L1, PIK3R1, PMS2, PREX2, ECT2L, ARID1B, ZNF703, FOXP1, CTCF, AKT2, AKT1, CREBBP, AFDN, CNOT3, DNMT3A, ERCC4, MLH1, PTEN, KMT2C, CCND1, BCOR, NF2, TBX3, PBRM1, CIC, BRAF, CDK6, NOTCH2, MEN1, RHOA, ERBB3, MAP2K4, CASP8, KRAS, FGFR2

Column: 13058_2023_1653_MOESM1_ESM.xlsx-Table_S9-Table_S9_Genes_differentially_expressed_between_TP53_mutant_and_wild-type_pBCs
Genes (2318): CENPL, KPNA2, SEMA4D, ZNF234, GPRASP3, CLIP3, ESRRG, RAB5C, ZNF655, BTBD7, RBKS, CIPC, SLC25A13, CAPN8, WDR19, EVL, CCDC13, VAMP2, GINS4, UXS1, C14orf93, CDCA5, ANKAR, WDR77, HEMK2, NUCB2, KNTC1, NEBL, ZMYND8, BCL2L12, RPLP1, NOXRED1, NIT1, TNFAIP3, BTD, CASP2, NARF, MARS2, TNNC1, PDE6B, IQGAP3, CENPO, TIMELESS, LETM2, FANCB, SLC27A2, HPN, CENPF, KLHDC1, ABCD1, ACOT8, P2RY10, TESPA1, ATP6V0D2, RPL17, PIGB, PGPEP1, DMTN, MYC, SLC16A6, HERC3, PDZK1IP1, VWA2, TMTC1, POLE, FANCE, ALS2CL, PPP6R1, GHDC, SLC9A8, TSHZ1, MRPS30, VWA8, STK35, ARHGEF38, SERPINA11, ANKRD17, NUDCD1, CDK2, CEP85, IL2RG, ADAM19, CLBA1, NFIL3, SLC39A6, CDC25A, PRDM8, TNFAIP1, APEH, ITK, LRRC19, EXOSC8, ADGRA2, TMEM178A, PHYH, LYPD3, ETFDH, TACC1, DENND4C, CCDC30, RRM2, NT5DC1, FCN1, INTS10, THOC5, DNAAF1, GOLGA8B, PLK4, AARS1, NOD1, ZNF573, TRAK1, ACP6, NOSTRIN, IZUMO4, ALDH6A1, ZNF441, CYP2S1, ZNF445, SDR42E2, GINS2, BPHL, MCM8, POLA1, MGME1, CLN5, ADM, MELK, XRCC2, ADD3, PPFIBP2, HSBP1L1, RARRES1, BEND3, RAI14, IDS, CBX8, PCID2, DPP4, ZNF514, IP6K2, SKP2, FPGT, ZNF658, TICRR, TUBB6, CETP, RCOR3, CCNG1, DDX27, ZNF19, ATP2A2, PTGER2, CTSA, NSUN7, PEX7, PWWP3B, CBR4, RBM28, CCDC191, CAMK1D, DALRD3, CCDC125, UTP14C, NEURL1B, SLC13A3, SP140L, POLA2, BLCAP, NKRF, DELE1, ARHGEF33, PDZRN3, SRGAP3, DDX19A, GLOD4, PRKAG2, PCP2, PARP14, THEM4, SOWAHC, RNF125, TFRC, KLHL13, DCTD, ANKRD50, NDUFAF3, ZNF490, CIRBP, CLDN3, CC2D2A, ZNF540, PIP, BCL2A1, XPA, STX8, IGFBP2, CLASP1, SNCAIP, PNISR, EBPL, ABHD10, QSOX2, SNPH, PTPRU, APPL1, GINS1, CHI3L2, RUMY2, ACTR8, SPINDOC, UTP20, GASK1B, MVK, CYP4X1, MCTS2, NMB, HMGB2, DSCC1, ZC3H14, NAAA, RAB6B, SMAGP, SLC7A6, AHCYL2, STRIP1, EXOSC2, LGALS9, PHYHD1, NHLRC3, RNASEL, SLC25A19, IL17RB, BUB1B, FGFR1, LTF, COL21A1, PXN, DLGAP5, MGST2, NASP, B4GALT5, GCN1, C19orf67, ABCG2, NBR1, ENOSF1, E2F6, ABLIM3, SLC35G1, CDK1, PTDSS1, ZNF197, IL10, NUP160, BTF3, FASTKD4, WDR4, CLK4, NNAT, ASPM, PDSS1, CCM2, ANAPC16, L3HYPDH, SLC25A12, PDRG1, FAM241A, FGF10, SUCLA2, SRPK1, ELP2, CDCP1, ZNF780B, PTCD1, ANKRD9, ZNF600, ZNF607, LIMD1, ZNF253, PARP3, NSUN6, SLC19A2, NME5, IL12RB2, TP53INP1, ARSG, PEDS1, PHLDA3, DEPDC1, RALGAPB, ZNF530, CFAP53, CHKB, NCR3LG1, TTC22, ATG2B, ARL15, NIP7, TRAM2, CENPA, OASL, TFF3, ZFYVE1, ABHD14B, BKGD, ZSWIM1, CENPE, PATL2, BCL2L2, CD38, TUSC2, DRP2, ZNF33A, EDEM3, ABCA3, DNA2, B4GALNT3, ZFAT, MAGI1, KCTD18, UBE4B, BARX2, PRC1, SDHAF4, DNAI7, OXSM, DSN1, CKAP5, NDUFAF5, KIAA1143, YAF2, KIF23, PKP1, NSUN2, CAD, COG6, SLC25A38, NHS, MICAL3, PARP12, GALC, ANAPC1, ELAPOR1, MTFR1, COG4, ZBED8, MIDEAS, LRRN2, CHD7, FOXK2, LARP4B, TNFRSF10B, TRAPPC10, CHAF1B, ERCC6L, IFT88, HACL1, CASP6, SNX1, ZDHHC18, FOXM1, XXYLT1, ICE1, IGF2BP3, LYAR, EPS8, MCM2, NISCH, SLC24A3, JAK3, FGD3, EXOG, SPDL1, PRKAR1B, KLHL25, GAD1, PLPP5, MYBL1, ZNF518B, ACOT7, ANKRD13B, MEGF9, DDX39A, SPCS1, KLRG2, CLDN1, SLC38A11, NNT, RB1, ZNF141, CPSF4, CDC16, FAAH2, C3orf18, ARHGEF39, CCDC66, ZNF37A, SELENOO, SPATA2, ZFP2, OTUD6B, ICE2, HLCS, IL2RA, ZNF25, CCDC126, SPRYD7, ACSM3, SPAG5, ATRIP, ZBTB39, PTPRS, PTGR3, ZNF546, PRPF18, NUF2, KIF22, PABPC4, HIVEP1, ANKEF1, ALDH4A1, BCR, MLPH, AIFM2, CAMK2N1, TNFRSF9, PLCG1, KIF15, DIS3, PKIB, ACTR5, PPM1M, ACBD4, SERPINB6, MCM10, EDA2R, ERCC5, TOP2A, LMNB1, C18orf54, GATA6, KNSTRN, SEH1L, SACM1L, HERC5, DICER1, HAS3, FGFR2, C2orf92, MATN2, INSYN2A, CEP72, ASPHD2, HENMT1, TCEAL4, CCL22, OLFM2, CDON, ZCCHC7, GRK6, KDM2A, MND1, KRABD5, PDE4A, NEK5, NUDT18, PDHB, IFIT3, TRAF4, CATSPERB, H2BC11, SCN8A, LONRF2, TNFSF13, DNAI4, OSGEP, SCRG1, FIRRM, CACNA2D2, PIERCE1, HR, CA8, TMEM65, SLA2, ALG11, FFAR4, CCDC77, SLC22A15, SAV1, PCCA, GDPD5, CFAP70, SUSD3, TTC21A, FHIT, ZNRF1, NAT1, EHD1, C17orf75, CFAP52, SCN1B, SLC5A6, MORC2, PJA2, PIF1, PLEK2, FNTA, ATXN3, FOXA1, MYADM, SLC9D1, SIAE, BRD9, TRPC4AP, SCRN2, TIGD6, MKI67, TTLL4, ZNF850, ZNF283, PRRG4, UBR7, NADK, MYCBPAP, GRK4, PAK3, DIXDC1, ESD, DDX17, SMIM14, BAG1, GEMIN8, ZIK1, ARHGEF6, ULK4, TRMT10B, KHNYN, MTSS2, DLEC1, FBXO16, CMTM6, EXOSC10, KCNS3, TRIT1, PPP3CC, HMCES, SLC22A5, PPFIA3, F7, EDIL3, TPPP3, ELAC1, DHX38, SAMD15, XPC, KBTBD3, IL4I1, HSPA12A, LZTFL1, TMEM26, PIMREG, CTSL, UBE2I, NCAPG, UBASH3A, PSRC1, ACSM1, SETDB2, FOXO6, DDIAS, ZNF493, ADRM1, ZNF433, NAIP, ZNF619, NOLC1, C3orf62, LRP2, BUD23, M1AP, DUS2, PLD4, USP42, ITGA6, ZMYM2, HOXD9, PTPN1, SLC14A2, ELP6, C1RL, VCAM1, ESPL1, BRD1, HMGA1, CSE1L, WDR25, ZDHHC2, HELLS, ADAMTSL3, GLRX, URB2, LSM1, SF3B3, EYA2, GTF2IRD1, MAPT, PLXNA2, ZNF506, NPLOC4, RBM38, TNFRSF10C, MAGI2, ZNF335, MCM6, CNOT1, GORASP1, MYO1B, ACADSB, MAP3K20, RIBC1, SUV39H1, POLI, STAT1, ZNF385D, TET3, OTULIN, STRADB, NUP62, TOMM20L, SLC52A2, SART3, CREBRF, MAST4, HOMER1, CTLA4, RFC4, ZNF44, IGIP, TRAPPC6B, PCSK6, ECHDC2, RALY, ANLN, NBEA, CLDN12, DCP1B, CDC6, FRK, ZNF181, MATN3, FBXL3, POLQ, HERC6, DOK1, PRKN, DENND1B, B3GALT9, RCC2, ARHGEF26, ADAM9, MYH14, ZNF311, FEM1A, ZNF844, UPF3B, ZNF717, AK8, TAF2, FAM110A, C4A, KIF13B, CLMN, CLASP2, HUWE1, CGNL1, SLC68A1, MST1, FRMD8, ANKRD11, CFB, DTD1, PHF1, FAM149A, ZNF182, ARHGEF3, MOCOS, USB1, RECQL4, SEMA3B, SUMF1, PCM1, TCF19, YBEY, ATG9A, RGP1, PITPNB, SNRPA1, RFXAP, LPGAT1, MAN2A1, CLCN5, EXO1, ARB2A, CUL4A, QDPR, LPIN2, ANKRD31, CCL8, CHD6, NCAPG2, RBM6, PHOSPHO2, ST3GAL6, MTRF1, STAT3, FBXL20, MORN3, WDR48, DCAF1, TFAP2C, EFCAB6, ZNFX1, MAP1A, TC2N, ACOT4, MCM3, MED11, NOC2L, PRICKLE2, KIF21B, KCND3, MOK, MPV17L, MTBP, ECI2, TMEM97, HES6, ZNF860, CENPW, SESN3, MDM2, TRIB3, SLC7A6OS, EID2B, TCEAL1, MYO10, AQP9, CTNNB1, RGS22, FBN2, NR1D2, IGBP1, APOL2, KNL1, SLC25A21, LCA5L, CRYL1, GNLY, CCNP, ANKRD27, FBXO42, PARP16, MRPS31, PGS1, TRIP11, ADCY6, WDR62, TMEM144, PLB1, GCNT2, ATL1, KLF7, SDSL, TBC1D2B, CINP, RFWD3, RAG1, HSD11B1L, ATXN7L2, NONO, ZNF626, CDC45, SIAH2, PPRC1, NKTR, G6PD, TK2, MANBA, ZNF787, CFAP92, SLC16A3, CCDC137, FAM228B, PDE3B, NAA80, VSIG8, KLHDC2, KCND1, CCNE2, ADPRHL1, NDRG4, ZNF596, ZNF18, HIC2, GMPR2, ZNF284, PSMD12, ITPR1, SNCA, SH3RF1, NUDT6, CX3CL1, PCCB, STAT5A, PAN3, UBXN8, VEPH1, H2AX, CACNB2, ZNF410, ESM1, TRIM25, PREPL, PPP4R4, STAU1, CCDC170, CHST10, SYNPO2L, SKA1, LTBP1, ZNF155, RIBC2, HSD17B1, LIMCH1, ZNF224, AURKA, EMILIN2, CD247, TXNL4B, CRACDL, TGM2, PEG10, DHRS1, RCBTB1, MAPKAPK3, TMCO1, TUBA3D, ADCY2, BTG1, MARK2, SLC6A16, CARF, AFMID, ZFP30, KIAA0825, MTIF3, SPTBN4, LCK, ZNF732, ANG, VIPR1, SPATA24, CAPN12, BAIAP3, DHX35, IQCH, PATL1, DYNC1LI2, ADAMDEC1, YEATS2, STK32B, GPR19, TRABD2A, HASPIN, MAPKAPK5, TTPAL, PHF3, CD274, MSL3, OSR2, ZNF594, MAPK10, IRAK1, PLA2R1, EZH2, NEK4, MTCL2, CCDC150, ALDH9A1, ARNT2, GPC4, MTARC2, MSRA, NDUFAF6, BDH1, FNDC3A, UBE2C, RNF6, SLC38A12, EIF3B, GAS2L3, RBM15, GNG12, RMI2, GJC1, CEP128, ACSL3, SUPT6H, MX2, EPPK1, WDR6, KIF7, RUNDC1, HSPBP1, PRKAR2A, USP36, PJVK, ZNF585B, GAN, VPS36, PLA2G7, ASH2L, CDCA7, EID3, TUBA3E, SUN1, MICU2, HAUS5, GALNT5, BRD10, ZBTB20, SCNN1B, SUSD6, PIGC, NTRK2, SLC9C1, SLC25A27, SPART, ROBO2, CPEB3, RSPH3, ZNF483, ALKBH8, CCDC159, ATG14, TPST1, AGAP2, CA11, PFKM, SLC25A15, LNP1, KHSRP, IDO1, THTPA, AK3, TTC8, LNX2, ZBTB8A, RAD54L, KIAA0040, GMPR, ZNF230, TK1, ADAMTS17, TTF2, CDC7, FAAH, EFNA1, NOL9, POLH, MED25, FAM86B1, DHFR2, KLHDC8A, NQO1, OSER1, CRYZL1, HPDL, NUSAP1, SEMA7A, PARP4, COQ6, TRMT9B, TSNAX, H2BC13, UCHL1, STIP1, SLC5A9, LYSET, CHEK1, SYNDIG1, EIF4EBP1, SMPD3, ATP9A, KIF18A, JMJD6, ZMYND12, DNAJC12, CACNA1H, NMRK1, SLCO4A1, RBM43, HIRA, APBA2, SOS2, E2F2, SPICE1, ARV1, TCF7, C1orf56, DNMT3B, NUDT7, CARHSP1, HMBOX1, GLUL, NCOA3, ARHGAP11A, EFL1, NDUFB1, SMC1B, DROSHA, CLEC5A, VILL, ADGRG6, ADAM28, TUBB1, TYRO3, NAPA, INCA1, EFCAB11, NSFL1C, SPNS2, EFCC1, POMK, DIP2B, NCAPH2, IKZF3, KCNE4, PPM1A, RAB29, RMDN2, NUBPL, GRM8, BACE2, TMEM181, SDCCAG8, ZC2HC1C, DNAH14, LOC102724159, RAD51, ACP4, CRAT, CYP4V2, BIRC5, SLC25A46, TTK, ZNF630, TPRG1, E2F1, SERPINB1, KREMEN1, CCNB3, ULK2, PSMA7, CSNK2A3, KIF18B, COBLL1, EME1, TIMM8A, CEP152, TMF1, THOP1, ARPC5L, E2F7, ZNF790, GSAP, UBE2T, CTTN, KCNAB2, RMC1, LIAT1, MCCC2, TRIP13, TTLL3, PITPNC1, ENTPD5, ARIH2, MCEE, HSP90AB1, ABCC1, PEG3, MCM4, PDE8B, XIRP1, PM20D2, FRY, ENPP1, GOLGA8N, DYNC2H1, TBC1D8, ADISSP, GGACT, PUS1, HJURP, CPT1A, BCAS4, PSEN1, SLC7A2, KLHL5, KLHDC9, PIK3C2B, TSHR, FAM114A1, HPS5, ZNF69, ENDOD1, ZNF429, KSR1, PDE12, SCML2, GSDMB, N4BP1, TCFL5, DOC2A, RBL1, JADE3, PHF19, FUT8, CENPN, KIF14, SEC14L2, IFI44, GSTZ1, BAZ2B, UNKL, FRMD4B, NUDT4, LRRC63, SEPTIN3, CFAP157, PLXND1, ACAT1, PBRM1, MLH1, E2F8, DUSP4, UQCC4, RNFT2, TBC1D5, NSUN5, RAPGEF4, CLIP4, ZNF226, SLC26A5, SP140, SMS, LSG1, MST1R, ALPK1, EPHX2, YIPF4, TSTD1, RAB11FIP1, ZNF497, DNAJC11, GPR157, ARRDC4, ZNF473, CDC25B, EHD4, CEACAM1, CD8A, PROB1, NCOA5, STAT2, EML4, ELMO2, CST7, RABL2A, PIR, PPP1R3B, RCC1, OAS1, PEMT, CENPU, ADAMTS1, PFKP, ACVR2B, PPP1R3C, APH1B, FBXL17, XYLT1, OSGEPL1, ZFX, AGO2, REEP1, CARS1, TCP10L, NUP205, GTF2E1, SELE, TTC36, LHX6, CREB3L4, TMEM125, TMEM41A, ANKRD24, RRP1B, NEK10, TECPR2, FANCC, C1orf21, ZNF749, GNPDA2, HAUS4, EXOC6, PDHA1, GPR173, MTUS1, DNAAF11, TRIM52, MR1, CYTH1, MRPL38, NEIL1, ERI3, RTKN2, KCTD6, ZFAND4, PPP2R5A, ZNF852, DNAJC19, GAPT, CEP126, POLK, UBE3A, TTI2, CACHD1, CTSV, AURKB, ZNF846, TMEM164, SERPINA3, LRIG1, BATF, ABHD13, RDH16, ST8SIA6, FBXO15, MRGBP, TACC3, TAF4B, DNAI3, APOL1, ALG13, MOCS3, BCAP29, POM121, SMTNL1, INO80, CTCF, MAD2L1, RPS6KA5, NSD3, PLCD1, EIF4G1, GIT1, NUP85, GPR37L1, HSH2D, ABCF1, TTC3, DBF4, KIF12, RGL3, MID1, RAB17, GSTM2, ZNF491, INO80C, SPEN, CCNE1, SH3BGR, PYROXD1, FAM161B, MARS1, OTUD3, PLPP6, TGIF2, GID8, QSOX1, HPS3, AIF1L, MON1A, ZMYM5, RAD54B, UBE2O, CFAP43, PALS1, CHDH, NICN1, TMEM232, SPIN2B, H2BC14, MANSC1, SMPDL3B, SYNPO2, ITPRIP, SLC2A6, ZFP69B, SACK1D, STK38, TCHP, TNS2, TRMT6, PCDHGA1, SUGT1, KCTD5, LILRA2, BECN1, TOP1, PIBF1, XBP1, MYBL2, ENO3, KCNH1, GNL3, AK9, MAMLD1, STK31, CLSPN, MRI1, MIPOL1, KLHL41, SLMAP, MIA2, GJC3, ENPP5, ZNF875, DEPDC1B, RYBP, ZNF20, BZW2, SPACA9, CCDC158, BMP2, FGGY, RPS10, H2BC17, IDNK, CKAP2L, TMC4, PTPN13, TPCN2, DNAJC28, SUV39H2, UTP4, TMEM169, MBNL2, SYNJ2BP, SLC49A3, IMPA2, CCNA2, TAP2, FAM114A2, PCBP4, ATP6V1D, BLM, AUNIP, FASTKD1, H2AC11, ZNF225, MRPS11, KIF4A, CTU1, CASTOR2, ADGRG1, PPP1R3E, NFKB1, WDR86, FCGBP, PKIA, OLFM1, DNAAF4, BCDIN3D, MTFR2, TMOD1, SORBS3, ANAPC7, ZNF439, JHY, FAM219A, CSNK1G1, SMARCD3, SPC24, PHF11, PLAT, RAB40A, PRR11, GPD1L, CNTD1, SH3BP5, CXCL11, ACY1, HSF1, CCT5, KIFC1, PIM1, SDR39U1, ZNF579, RPL21, TF, SUCLG2, PPFIA1, CLDN4, GOLGA4, CLIP2, DHX29, QRICH1, CABLES2, DMAC2L, SH2D2A, PIGU, HIVEP2, N4BP2L2, ARHGEF7, NFATC4, VSIG10L, DORIP1, TCF3, LRGUK, NUP93, TENT4A, PXK, SFXN2, PSMD7, RPTOR, UBE2V1, KIRREL3, FARP1, UQCC6, SYNC, NCK2, PATJ, P4HTM, FAM185A, NTPCR, CIT, CCNDBP1, LMNB2, DRC3, RAD51AP1, ENTPD4, SPATA6, DDX51, PTGR2, KIF1B, TMCC2, ABCA1, C2CD5, MPDU1, DYNC1I2, TMEM101, CENPI, POFUT3, ARFGEF2, IMPDH2, ARHGAP30, STIL, MCM7, WBP4, FBXL2, VAC14, TBC1D9, SLC25A16, RPAIN, SORBS2, STC1, LARS2, NCAPH, BCL6, SEMA6D, ZBTB41, USP4, APOL3, ZAP70, DENND6A, ORAI3, NOD2, ZNF396, BAZ1B, RNPS1, CHEK2, RNF180, KIF20A, TMEM63C, ACKR3, FCHO1, FMO1, PCNT, SWSAP1, ZFYVE21, ETAA1, MPC2, MTF1, ESR1, RIPOR2, GPSM2, ACOT2, BTN2A1, TYW1B, DDB2, CISH, METTL25B, PLCB1, RADIL, SPACA6, SCPEP1, TMEM201, EML2, CDCA3, CX3CR1, GNAZ, LAPTM4B, SFMBT1, TDRD12, UHRF1, SPATA6L, C15orf40, KDM4C, TRRAP, HK3, SP110, TOMM34, NCS1, ACOX2, PHGDH, PIGH, PRELID2, EDN1, LYSMD4, STPG2, ECT2, SETMAR, GASK1A, NEK2, TSGA10, MTMR10, HAPLN3, KIFC3, TIGIT, FANCI, ZDHHC13, SLC19A1, MIGA1, SMARCC1, LAGE3, COA3, DYSF, SUMF2, TGS1, DCDC1, C9orf152, CNIH2, SVIP, PTPRM, BCAN, ZNF839, ABTB2, ALDOC, PGAM5, NEK11, SPOP, NUP153, RETREG3, RNF114, SLC25A26, ZNF627, TLCD4, ZFP64, CHN1, ATP7B, PACC1, ARMCX5, NEK9, ADAMTS15, F5, CES3, AZI2, CDKN3, USP12, PPP2R2C, CRIM1, RNF135, MMD, YWHAG, RUMY1, KANSL2, ZBTB37, DCAF17, GANC, KAT6B, ANKRD42, P2RY6, CDCA8, ABHD18, NKX3-1, CIAPIN1, THSD4, ATP2B1, GPRIN3, CD40LG, PSMB2, UBE2E3, MINAR1, NR5A2, RAD54L2, MUC1, ETV5, ENY2, NUP188, FEN1, PANK2, SENP1, FAM234B, FAM20A, HHAT, ARSD, PRPF39, LANCL1, PIGM, NDRG1, UFD1, UQCC5, MIPEP, BATF2, HGS, DSC2, KLF11, C3orf52, PPP1R36, PPP4R2, GPRASP2, RHBDD3, MX1, USP40, SLCO5A1, KANSL1L, GPD2, TPD52L2, CYP2R1, C5AR2, MINDY1, TRNT1, FBXO5, SQLE, MUTYH, XPNPEP1, RSPH1, AFG2B, PIH1D2, LINS1, GDF9, CYP39A1, RNF213, KCNRG, SLC7A5, CENPH, ETFBKMT, KBTBD7, SNAP23, INTS6, SLC25A45, FANCA, TSPYL5, ATAD3B, ZNF831, TTC12, BRF2, ZFP14, TOR1AIP1, CCDC28A, KCNJ10, ITSN1, HSD17B7, NEIL3, MARCHF8, ZNF721, MOAP1, OIP5, ZNF383, CFAP184, SRSF4, YARS1, ZBTB46, TEX264, NAV3, PPP4R3A, THBS4, USP31, SENP5, PXYLP1, ODR4, DHRS12, CADM4, ZNF620, PARPBP, CXCL9, PRMT1, COBL, ZNF382, DNAJC9, ZNF763, FANK1, RANBP1, C6orf141, CD2, SLC41A1, TOM1L2, DCBLD2, CDC25C, SBF1, FOXO3B, DRC12, PTK2, ZC3H6, UBR4, GPR135, MED4, TMEM42, RTL8B, FNIP2, RSAD2, ORC6, TRIM13, EIF4E3, RTP4, BBS5, CEP55, VGLL3, FBXL6, GRAMD1C, HIGD1A, LMAN2L, ZBTB7B, UNC13D, HPCAL1, PRKCE, CLHC1, RACGAP1, P2RX4, TOP6BL, PTCH1, LRRFIP2, NOP56, PHEX, CTNND2, WDR31, DYNC2LI1, DBN1, LILRA1, GPATCH1, GOLPH3L, PLK1, MFSD6, TRAF5, AMZ1, C5orf63, SEC22C, OARD1, IGF2BP2, TM9SF4, COG2, BAG4, SHCBP1, SRSF5, VAMP4, PCF11, AR, AASS, IDH3A, KCNQ3, RFX3, CR1, CBX2, CTSC, RIMS4, AZGP1, SLC26A11, C12orf75, ZNF700, ABHD5, KBTBD6, IL15RA, SMARCA2, NLRX1, SNAI1, AOPEP, ZBTB4, HEXIM1, ZKSCAN1, DDHD2, SRC, SRR, AMER1, PON2, ANKRD10, PPARD, DKC1, NCOA7, BPNT1, SPATA12, KLHL9, ZMAT1, KCNK5, TNFRSF8, CACNA1F, FBXO4, HAL, SLC17A5, SAPCD2, NAP1L5, ALYREF, GPR146, CCR7, DTWD2, TASOR, CPLX1, SPATA17, MLANA, SESN1, SARM1, YWHAZ, LACTB, ADSS1, ZNF395, DDX11, RIPK3, CDKN2A, CYB5D2, PRKDC, GIMAP5, CHAD, PCYT1A, CTDSPL, RBFA, NQO2, CS, CHRD, STAG3, IFI27, DUSP2, SEL1L, EXD2, FLNB, SCAMP1, INCENP, GLT8D1, KIF11, DRAM1, GIPR, NIPSNAP3B, CDNF, TSPAN11, NDC80, RABEP1, MIA3, NEURL2, SRSF8, TRAM1L1, ZNF563, SLC25A20, CDKN1A, VIPR2, CENPM, SAXO2, EEF1D, ZNF223, LAMB2, RAE1, FAM120AOS, GPATCH2L, CD300E, DDX21, RASSF6, SLFNL1, ANKRA2, ABHD14A, PLAGL2, PRDM16, PMFBP1, DEGS2, BCL2, SH3YL1, TMEM115, COX6C, SCAPER, BTG2, NCLN, ASXL1, GBP1, H2BC15, RP9, PUF60, AMT, GTF2IRD2, ERLIN2, EDEM1, MROH6, RALGAPA1, GTF3C1, TMPO, ITPR2, CCNF, GTPBP4, DYNLRB2, HELZ2, SAT2, SLC31A2, LTO1, ERICH2, CABYR, HTATSF1, NUP58, PRMT2IP, OGFRL1, CCNB1, CCDC69, GPALPP1, DTYMK, CCDC7, MAFG, TONSL, HEMK1, POP1, SKI, SDCBP2, RAPGEF3, SLIRP, NEMP1, TAP1, FYCO1, TMEM132A, CAMK2G, SRM, C1orf159, FBXO8, PSMD1, ZNF219, ABAT, ATAD3A, DOK2, PTTG1, SH3BP1, GPCPD1, FMO5, KIF9, ZC3H12B, ATP1B3, SGO1, TMEM131L, ZCWPW2, SPATA7, SLC1A1, POLR1D, SHQ1, DCTN6, C2CD2, TEDC2, FAM221A, OAS3, CTNNBL1, FOXP3, RELT, RASA1, PSD3, PRDM15, FIGNL1, HCAR1, RERG, BTRC, RPP14, SCNN1A, CARMIL2, DNMT1, RGS5, ORC1, GBP4, SMC1A, ANGEL2, GABRP, GOLGA5, SYPL1, TOGARAM1, BBOF1, CDCA2, HHEX, SETD2, MRPS5, CCNG2, RPH3AL, ZNF780A, CDH3, MGA, H3C10, CFAP68, DHRS4L2, CSF2RB, KIF2C, ZNF254, TGIF1, CYBRD1, CPNE2, ZNF214, RIMS1, SRD5A1, RPRD1B, CDT1, CCNH, FBXL18, LONRF3, MYO5A, ITPRID2, COG3, PTPRT, GNMT, TMEM25, AP4S1, ELF1, ANP32E, CHST4, ZMYND10, SSBP3, KLB, GARS1, LMX1B, TROAP, SPOCK2, ATAD2, PSMD11, POLD1, FAM47E, NLRC5, VIPAS39, XPO5, TTC6, SPEF2, NT5E, PLPBP, LAMP3, ZBTB25, CYP20A1, TTC14, TMEM260, ANKRD26, DHRS11, PTCHD4, FBXO25, POM121C, NEK3, PMM2, GLCE, ANKLE2, CTPS1, ADNP, GNL3L, UGDH, C10orf143, PABPN1, TPM1, RANBP6, COL4A5, SELL, SUB1, SLX9, POR, SH3RF2, CSF1, ZNF484, PTPN18, CDIN1, WWP2, AGBL4, PLA2G12A, TTC39A, CDADC1, PXMP4, RNF168, SPTBN2, MAP7D1, RORC, ZSWIM6, FTCDNL1, EIF1AD, TTC39C, BUB1, LRP8, LIG4, PSMD6, SPATA18, COMMD1, FANCD2, GNE, BLTP2, ANKRD37, B4GALNT1, BICD1, MAP2K5, MINDY3, TMEM106A, MACROD1, MTERF3, SEC14L1, JPT1, EFCAB12, PKMYT1, DNAH7, FUOM, SLC44A4, SPTLC2, BBS4, TTI1, RPL36AL, PARD3B, GUF1, RNASEH2B, TFAP2A, CYB5A, ABHD11, DCP1A, TUBA1C, XPOT, STMN1, LUZP1, LBR, CD46, METRNL, LEKR1, NPRL2, H2AC21, CCDC122, MDH1B, FN3KRP, PHF7, TBC1D31, UBA5, TPX2, FCHO2, IFFO2, NANOS1, SHROOM3, ARL16, UPF3A, PROX2, MEX3A, NEMF, PINX1, CSNK2A1, CDC50B, GTSE1, BOP1, POFUT1, KCTD15, NUFIP2, NPAS1, PLGRKT, APEX2, TTLL5, GPT2, RPS27L, P2RY12, MACROD2, BORCS7, E2F3, ZBED4, MTMR6, IFT74, TFF1, PGR, CDCA7L, IFT46, B3GLCT, SS18L1, CCDC34, MYB, CYP46A1, ZNF778, DCAF5, VWA5A, CDC37L1, CFAP57, TMEM268, DPY19L3, HEBP1, GALNT7, DHRS4, GRM2, AP2A1, WNT3, RUBCN, NUMB, NPC1, RFT1, ALG5, ERAL1, HM13, KAT6A, TBC1D12, ZNF442, ITGB7, RNF24, CFP, MAP7, DERL1, SUPT20H, WDR70, ZWINT, SSH1, PPP1R9A, RFX2, H2BC26, CGGBP1, SLC6A4, ACAA1, STK4, H1-5, DIAPH1, CYB561D2, SLC26A4, TMED8, ZNF843, NCAPD2, JRK, BPTF, GLRB, CFAP44, ILRUN, GPRIN1, CMC2, OCIAD1, PSMD2, TCEA3, CDK14, NEXMIF, SEPTIN10, TMC6, ZNF529, SOCS6, WDR20, NCOA6, HROB, MLH3, CPPED1, NUDT12, KDM1A, NAA25, PDCD11, CACNA1D, HESX1, ASAP2, ASF1B, LOXL4, CDH24, ELF4, KCTD10, TRMO, CDC20, KCNJ8, HOXD8, MAP2K4, SLC39A9, RBM33, GBP5, MAP6D1, EPM2AIP1, ZNF711, MKRN2OS, NT5C3B, UBE2E2, ATP6V1C2, TIFA, ARL6IP5, SBSPON, TDRD6, UBE2S, NTN4, SPC25, TBL1X, DNAL1, ADARB1, ZNF783, SLC35H1, KCTD3, TP53, CCNB2, TXNRD1, SLC26A3, MCOLN3, RBM5, TCP11L1, DLGAP4, ANO10, TAF4, MCPH1, CCDC86, PCED1B, SLC25A37, MTMR9, CASD1, AP1M2, WBP1L, PHETA2, IFT43, EIF4A3, LARGE1, TRIM58, UNC13B
